Paper: PMC12391797
Gene lists read by software from the paper's tables and supplementary files (Rummagene). Names were converted to human gene symbols, whatever the organism studied; row order is not kept.

Column: mmc2.docx-2-Gene
Genes (20): ANO1, CBLL1, DSC3, GAPDH, ITGA2, KMT2E, METTL14, METTL16, METTL3, METTL5, PKP1, PPME1, RBM15, RBM15B, SERPINB5, THOC2, VIRMA, WTAP, ZC3H13, ZNF148
